Paper: PMC7720039 (part 3 of 5)
Source: Rummagene, which extracts columns of genes from supplementary tables. Genes are given as human symbols even where the study used another organism, and not in the table's order.

Column: 13045_2020_1013_MOESM5_ESM.xlsx-Tissue_Group_Enriched-Protein
Caption: A total of 24**5**  Additional file 5: Table S4. Tissue-enriched proteins related to Fig. 3 and Figure S3
Genes (1891): NFKBIA, PLEKHD1, ASPDH, TMEM168, GTPBP6, GSDMB, PCDHGC3, FOLH1, TIPE3, RAB3B, SPCS1, MMP12, WIPF3, SULT1C2, REG1B, PML, RPL29, LPCAT4, KDM1B, PGC, FOXK1, UGT1A1, ANGPTL6, LRRC19, LANCL2, TM9SF1, UBN1, GBP6, PTK7, ALDH3A1, ANXA9, TFF1, SLC30A3, MYO7B, ACAD11, PDK1, DHTKD1, LGALS2, APBA1, KIF1C, AADAC, JPT2, SARNP, LDAF1, SPRYD7, MAGEA4, POMGNT2, BDH1, H1-4, BICRAL, HEPH, ADH7, YAP1, CRYBG3, PICALM, FABP7, NSD3, MYH3, MGAT4B, TBC1D15, TIAL1, FABP6, DEFA1, PIPOX, ADGRL2, GOLM2, PHAF1, ATP6V0A4, DAPK3, TNNC2, COL24A1, RAMAC, GALT, WDR11, SLC22A9, SCGN, MYOM3, ARFGEF3, HAO2, CHD1, ASGR1, CLDN2, MYLK2, KANK3, CHGB, DESI1, ZNHIT6, ARHGAP10, SHPRH, PECR, PPP2R1B, GYG2, PDK4, PRKAB2, PENK, PRKACG, CALML3, GIPC2, S100A1, SDF4, NOAZFP, PLPP6, SH2D5, TRAPPC10, RNF20, NTN4, TTC39A, COX11, MACO1, TEX2, SLC22A12, RPL7L1, SPATA31H1, TDRD12, CLCA2, DNTTIP1, ALG10, MRPS12, ALDH6A1, HLA-DRB3, RBP5, KLHDC7A, RCC1L, CELA2A, KCTD21, ISG15, ABHD6, AMD1, SASH1, KIAA1549L, RPL10, ATP1A2, SMARCA2, LPAR3, PEMT, PRKD1, CRYZ, WHRN, ERG28, GNMT, GALNT7, NAGS, ASPG, MAN1A2, EGFL7, FABP3, SCARB1, FMO1, SMIM24, VIP, STEAP4, RPL38, CHP2, HDGFL2, PARP1, LPIN1, SPRR2A, SLC17A3, ABCB10, NECTIN1, PALM2AKAP2, RPS11, ST3GAL4, HSDL2, POR, ERBB2, PRRC2C, EML4, PTTG1, ALDOB, SDSL, TELO2, CIAO2A, TAF9, PTGDS, NBEAL1, C6orf132, LARP4, ABCD4, CKB, FAM151A, DMPK, ARHGEF10L, GPR37L1, SMOC1, ANKZF1, TINAG, TRIP4, HPGDS, FTL, CFAP184, RASGRF2, PCP4, MTSS2, TPO, PEBP4, CYP4F22, C1orf50, NUF2, PPCDC, ZCCHC3, STING1, DHRS9, TMEM141, NGEF, PSMG4, CPA2, GSTA2, ANXA10, ATP11C, CAMLG, SUOX, ETV6, YES1, LYVE1, NANS, DMWD, TIMM23, INHBB, DPYS, CPE, PSCA, TSLIG1, TBXAS1, MARS2, HERPUD1, MPST, AKAP8L, NADK2, ADIRF, AKR1C3, PDF, DDX10, PIK3CA, SERPINB2, ACTN3, RASSF2, AK4, PLA2G7, TMEM87A, RPL22, IDUA, NPY, SLCO4C1, ENTPD8, CYP7B1, PCBD1, PDIA2, CNOT1, PPM1E, SPRR1B, REG3A, CPT2, OSBPL11, AMZ2, AGAP2, MRPL51, PARD6B, MBLAC2, SI, DNAH17, ATP8A1, ACMSD, FAAH, KCTD9, ACOX1, SCN3B, SLCO1B1, GLB1L2, SLC60A1, CMC4, SPINK1, PAH, MADD, HOGA1, ACSM2A, PYROXD2, PLA2G1B, LCT, PLSCR4, TPST2, ASH1L, KIAA1210, SLC38A3, NEMF, TRAPPC13, PIP, SH3BP5, LPGAT1, FMO5, MAD1L1, ALOX5AP, ACACA, RAP2A, CDH2, CYP4V2, GDPD3, GTPBP10, AADAT, TMPRSS5, RPL22L1, LDB3, PRKAR1B, HNF4A, KIF3B, PON3, MAP6D1, SAPCD2, PSG9, CROT, PM20D2, MOCOS, PCSK1N, TBC1D22A, TUT7, RPS2, PTGR1, CPS1, USP48, RXRB, USH1C, CHEK2, DGAT1, FRY, SYVN1, FEZ1, MYH4, POLDIP2, XDH, SELENOP, SELENOK, NFIB, THAP4, PARP12, STK3, RAP1GAP, DNAJC21, TPRN, PRSS23, POLA2, GATM, VTI1B, DICER1, ACYP2, FEM1C, TENT4B, MSLN, LPCAT3, BAAT, CRYZL1, UBE2E2, FAM171B, MUC12, CES2, ZBTB7A, TEP1, MRPL47, DNAJB5, TST, CEBPZ, DHRSX, AGL, DDT, AMY2B, CNTN2, P4HTM, PMP2, MTIF2, SLC4A10, KRT1, HLA-DMA, CTRC, KRT23, ARG1, A2ML1, PLIN1, SCG5, CDH17, CELA2B, VGF, HSD11B2, SUN1, NFYC, ARFIP2, DCXR, SNRNP27, CPTP, AAMDC, TSPAN7, SLC22A7, EGFLAM, KIF5C, MST1, ARHGAP27, SLC7A14, DENND2C, CEP290, ATP2C1, SPATS2, SQLE, NFYA, NUP210L, RAB11FIP2, LMF1, CA9, SLC38A4, SNTA1, ITPRID2, PEX11A, UGT2B4, HLA-B, PCK2, TXNL4A, ZDHHC17, ARSF, CLPS, RPS29, CALB2, PLCB4, SCAP, TRIM36, ACADSB, C2CD2L, EEIG1, MPZL2, IYD, SCML1, ETFRF1, G6PC1, RFLNB, MEIS1, CLTB, TTF1, AVEN, CLEC4G, IER5, SLC3A1, GTF2E2, SLC6A19, RAB43, RMDN3, ASCC3, C2CD4C, ADAM23, UPK1B, WDR47, PRKAA2, SOD1, HKDC1, ENPP6, SLC39A5, MOCS2, NFYB, PCK1, MBL2, SDHAF2, CYP11A1, ACP3, FMO3, CES3, SLC25A10, PUS10, ACTG1, SLC25A15, CCDC186, FBXL8, ACTR2, MYO19, CMIP, RBM33, CTRB2, IGSF9B, PEX6, STX17, GFER, FGGY, SPOCK2, CRIP2, BRCC3, ZFP36L2, RPL7A, ADAMTSL4, SERPINI2, RAI14, INTS8, ARHGAP26, TFCP2, YBX2, KLF5, QDPR, DAO, MCUR1, RBM4B, AMDHD1, ADI1, UGT2B17, TDRKH, DHRS3, CAPRIN1, NRN1, EFR3B, SULF1, TRIM46, CCL14, SCAMP5, FSTL1, UGT1A8, AFMID, CHGA, EARS2, UEVLD, CADM4, AFF3, CWC15, MAN1A1, CYB561, UGT2B7, ARHGAP6, SDK1, GUF1, MAOB, LDB1, GLYAT, SRSF2, NCAM2, GLUD1, KRT6B, FAHD2A, RPL3L, SESTD1, UGT1A9, TNNT1, CRYAB, BUB1B, ABCB7, ATP2B2, SLC35E1, COPG1, PPP1R14D, MAG, HSD17B8, FAM25A, RDH10, CHCHD1, WNT2B, DSG3, GABRA2, NKAIN4, SATB2, CLEC4M, MME, HAL, PALM, SEMG1, MT-ATP8, ASGR2, GSTA4, TIMM21, CDH6, AKT3, CUX1, HGD, GKAP1, SLC26A2, CDK7, AMBRA1, DHRS7, ABHD17B, RPP25, ECHDC2, NKX2-8, NUAK1, SEMG2, DHRS13, HSD3B7, SLC9A3, PSAPL1, LGALS4, SMUG1, PHYHIPL, TGM3, DUOX2, AGPAT2, ORM2, FXYD1, CALML4, LMBRD2, KCNA2, AGO1, LYST, GCG, STBD1, THNSL1, MAPK8IP3, MOV10, CALML5, SRBD1, S100A2, DAXX, SPRR3, CNIH4, SPRR1A, PTPN2, KCNJ10, GALNT11, CYP3A4, GLUD2, GRHPR, LIMK2, PLEK, SLC25A20, CCDC85C, TFAM, CD48, PROM1, CCNK, PUDP, PYURF, CYP2B6, ACAT1, CYP2E1, PHYH, EFHD1, MUC13, ANKRD22, RILP, NAALADL2, PNPLA2, AKAP4, SHISA4, ZDHHC13, CCZ1B, FGF1, QRSL1, UTP14A, SEMA3C, MVK, FBXO6, PDE11A, TAF5, LYSMD1, ATP1B2, COL4A4, ZSCAN18, HAUS5, RCE1, PFKFB1, ALOX15, GRB14, RUFY3, GK, MTHFS, HSD17B6, RAB3IP, ARHGEF7, STC2, ARNT, SLX4IP, SLC9A6, RPL8, FAM114A2, RGCC, RNF14, SPAG9, CEP131, CCDC61, CRYL1, NFASC, RWDD1, CANT1, ARMCX2, INHBE, WDR81, SELENOO, TMEM87B, LEFTY1, SRSF5, ARFGAP3, QPRT, SEC61B, BCL10, H6PD, ZMAT2, ARID2, EOGT, SORD, JPH1, PSMA7, DMTN, HSPA4L, TDRD6, ZMPSTE24, CHDH, DYNC1I1, POGLUT1, ISY1, COLEC11, SLC67A1, FMNL2, MMAA, SULT2B1, U2AF1L4, TBX3, DENND5B, COQ10B, BCAP29, RGN, MPHOSPH8, SPOCD1, PLXND1, N4BP1, CLCN6, SUDS3, SCAND3, SMS, SERPINB7, FUT8, BDH2, CPQ, WDR89, COA5, TSTD1, PDE4D, EFNB2, SULT1E1, THRAP3, WASHC2A, DOCK8, KBTBD11, SLC4A4, PDXDC1, IVL, NECAP1, BBS1, UNC13A, MICAL3, MSMO1, ACAA1, AIF1L, FUT3, STON1, FIBP, ABCA3, TMT1B, CYSTM1, FNDC3B, CPNE6, IL33, TRPM4, KRT9, SCUBE2, FARS2, CD209, SLC13A3, TCEAL1, RAD23B, KHK, NLRP1, CCDC171, SMIM22, CNOT2, DPH2, OGT, NOC2L, PCDH9, PMFBP1, CDK18, FBLL1, CRABP2, ACE2, KANK4, PFN4, DLGAP1, TFF3, MMP7, CALCOCO2, SPCS3, ATOX1, TMEM9, TSLIG3C, HPCAL4, GLS, GLYATL1, CFAP36, KTN1, SLC1A3, GATC, SHCBP1L, MALT1, CFAP57, PDGFA, TLK1, ZNF732, SLFN11, IRF4, MT2A, ARHGDIA, ABCC6, SYNGR3, BHMT2, VSIG1, SUGCT, SLC22A2, CEACAM1, NDUFC2, PITPNM3, HERC2, PIP5K1C, C4BPB, NUDT10, GNG4, DDX19B, CHCHD7, HPD, CPNE4, FMC1, SLC35D1, ACOT1, ALOX15B, KIF15, COG8, GSS, PCTP, NSUN5, NFATC1, ITGBL1, DCAF8, PFDN2, CAPN9, ZRANB2, SYNPR, ADAMDEC1, WNT5A, BPNT2, AMACR, GRAMD2B, TRAM1, DAB2, NANP, DNAJC25, FGL1, PLA2G12B, ECH1, ANKMY2, IFIT1, LASP1, MESD, MAP7D3, AMT, PCOLCE, CYP2C8, TTPA, CKAP2, FST, KLK11, PTPRS, CARD16, ANAPC5, SLC7A8, MPC1, PTGES, GJB1, SLC25A25, SHMT1, DHFR, P2RY12, GATA3, SEC14L4, TMEM51, ACO1, STK11IP, GIGYF2, GP2, TKTL1, UBLCP1, ZNF655, PCYT2, REEP5, UPK3BL1, CISD3, TRIM33, SULT1B1, ACSM5, SETDB1, MGAM2, HMGN1, EHHADH, RIDA, GAMT, POP1, REG1A, JTB, SLC37A4, UGP2, ERI3, SLC8A2, CNDP2, GCSAM, SIGMAR1, NDUFAF8, ATP6AP2, GABRG2, ACBD5, DPH5, SUMF1, ANPEP, GMPPB, HSD17B13, MAPT, CNNM4, RPS6KA4, THEMIS, PPM1H, ICA1, DHRS4, PALMD, AKAP1, GPRC5C, CDHR5, SULF2, ACY3, AKNA, ACTG2, SHMT2, GLA, FPGT, SIDT1, SPRYD4, NAT8, NOP16, COL4A6, RBBP6, SMG6, NLRP2, CHST3, SLC12A4, WDR17, CYP2C18, GCNT1, HLCS, DHX32, TRIT1, TDRD5, ITM2C, POPDC1, PPIL3, METTL14, CYP1A2, GGACT, BAHCC1, SMPD3, SLC6A17, SPOCK1, SPATA7, MST1R, BCAP31, MYO1A, NENF, MUC5B, NCKAP1, TTC28, RAP2C, ANXA8, KRT16, NSF, DNAAF10, CCDC86, PRKDC, DNAAF2, GOLGA8O, UGT1A10, SREBF1, TTC36, BKGD, HDAC6, MISP, KRT2, LIX1L, NDUFAF4, CD40, SYT7, SGSH, ACY1, CTRL, PNLIPRP1, GOT2, ANKRD50, ASL, CLDN3, SLC44A4, GABBR1, CPZ, TSPAN8, ITPKB, LIPF, GFUS, YWHAH, COQ8B, RCOR3, ELOVL5, COL4A2, MEP1A, PDSS2, HSD11B1, PPP1R10, LCLAT1, PFN3, SLC24A4, FAM3B, MTSS1, PLXNA4, ZBTB20, SLC4A2, BRI3BP, KLK1, TRPM3, GAA, C6orf120, CDH16, SHANK3, ARG2, ALDH1L1, NEDD4, GEMIN4, RPUSD2, GRIPAP1, SLIT2, S100P, SYN2, MT1E, ARHGDIB, RAP1GAP2, RPS3A, UMAD1, ATP5IF1, EXOC6B, KIF1B, TESC, ANAPC4, CYP2J2, SACM1L, BOP1, TXLNB, CMBL, SLC4A1AP, TDP2, RANBP10, SLC35A2, TSPAN13, SLC14A1, HEMK2, TANC1, PEX3, VMA12, ITLN1, STAB2, TACC3, NQO2, CACNA2D3, NSUN6, PRODH2, LCMT1, SGSM3, UCK1, NAPSA, CENPE, H1-0, ERAL1, ACOT13, RBP1, PDIA6, SYNRG, PPIL2, MAP2K7, PHPT1, UGT2B15, SDK2, PDRG1, ITGB3, MTG1, AKR1C4, HEXD, MBOAT2, AAK1, PXMP2, AKAP19, LMNA, HEPACAM, GGT1, EXOSC3, MYH2, ABLIM3, PPP1R11, H2AC20, KRT6C, SLC38A1, IL1RN, BPHL, PRRC2A, CAST, BHMT, LAMC3, DPP10, PSMD13, GOLM1, GOT1, UTP20, CPEB4, CRK, MRPS22, PATJ, CEL, EPB41L1, MT1G, NMNAT3, SLC12A3, RTKN, INTS1, MED23, SULT2A1, CAVIN3, KNTC1, SRPX2, DMKN, ACAA2, RPL12, PLEKHB1, SRPX, CYBRD1, ELMO3, FADS2, SLC39A14, SNRPA, EIF4B, UPK3A, PPY, CPB1, CLPTM1, INPP5B, PYGO2, HACE1, ADHFE1, PDE2A, DCAF11, CARS2, PITHD1, CRISPLD2, DIP2C, TKFC, LYPD3, P3H3, ENTPD2, PDZK1IP1, DHX58, TOMM20, PICK1, CRYAA, GRIA2, F11, ZNF598, FANCI, SAP130, RPS4Y1, PLEKHA2, NEU1, DMAC1, RTN2, C1orf198, C2orf72, GKN2, DPY19L3, BUD13, EIF3G, SOS1, ZNF346, CNOT6L, ABCA6, PGR, SLC16A2, TCEA1, ISCA1, KLHL42, RPL27, RIN3, ATP6V0C, KLK3, OPHN1, TMEM176B, CNOT10, SRP19, HLA-DRB5, TLE5, MT1H, TNIP1, CYTH1, SEZ6L2, NME6, GGCX, CTSF, ALG5, SFXN2, PADI3, C2CD2, DPP9, CFP, DEFA5, ODR4, PRCC, FTCD, DNAJB9, BEND3, RNF40, GCSH, RPL36AL, SP1, TMCO4, ADH6, PITX1, TOR1B, TSPAN31, AOC1, KRTCAP3, DHX37, ATP6V0A2, PPIP5K1, RASAL1, SLC45A3, ASPA, SIGLEC1, CLCA1, ST6GAL1, FXN, MED1, NOP2, DPP7, SMC6, AIFM2, STXBP4, REEP3, RPL7, ARL6IP5, FOXP4, CPT1C, PIGBOS1, CELA3B, FAM3A, CALM1, CDKAL1, CCDC88B, HLA-A, STAG2, NUDCD1, CYP2D6, CDCP1, POLI, APOA2, ATPAF1, GRHL2, TFR2, PSMD6, GFAP, CYB5A, IQSEC1, MRPS26, MTFP1, RSBN1, IDI1, MYOZ2, MICALL2, CHURC1, HAAO, ECI2, ANTXR2, FAF2, TFB2M, PAXBP1, UTP15, ECHDC3, C18orf63, NRCAM, TOR1AIP2, TFF2, GALNT5, HCN1, AP4M1, TC2N, KEAP1, FMO4, PPM1L, RDH16, SERPINF2, CAPN8, UGT2A3, RPS27A, KIF22, SKIC3, MPDU1, SLC22A8, SLC30A1, EPB41L3, B4GALT4, RHCG, NOMO1, EIF3J, PTK2B, TBC1D13, SLC2A2, BIN3, BBOX1, MAN1C1, SLC25A18, TCF20, PWWP2A, MYL4, TIMM17B, MIDEAS, ACSBG1, TBC1D1, RAPGEF2, SFPQ, SLC25A42, NCOA5, ACP6, RIOX2, TNR, LRMDA, RXRA, ARHGAP23, SCO2, KCNQ2, EBP, YIF1A, DMRTC2, ITPKA, PHKG2, PHKA1, HCLS1, IGFBP4, GFRA1, INA, ERICH5, ST6GALNAC1, C7orf57, INS, DECR2, SCO1, SMC4, VSIG2, CTF1, GDA, STAP2, ECSIT, IGFBP6, PPP1R1A, USP25, PRSS3, IRGC, DSC3, GPD1, PI15, LARP7, SWAP70, GLYCTK, BCL2L15, DIPK2A, SYNPO2L, GIMAP6, AXL, TEAD3, ATP6V1C2, SLC5A12, AMBP, VPS25, POMP, AS3MT, NPDC1, TFAP2D, TPCN1, RFK, LRIG1, NMRAL1, AGMO, HLA-C, COTL1, CYP1B1, TXNIP, ADCK1, CXCL13, RHBDF1, SPPL2A, MBD1, DPEP1, INSL5, SFXN4, CSTA, SLC27A6, PLPP1, TMPRSS2, MYZAP, SPATA2, LRRC8D, SYCN, EPHB2, ACSL5, MRPS18A, SPP1, FABP1, ZNF622, ELOF1, TAF15, MT1F, GDPD1, AKR1D1, DPP4, DDHD2, NSMCE3, TMEFF2, NUDT12, RBKS, PEX19, ARX, PRUNE2, CUL7, ENO3, STEAP1, CDC50B, GTPBP3, ADAMTS1, GTF2H1, FAM3D, DECR1, GPR82, TUBB2B, FGF12, REPIN1, TMT1A, BCO2, PDLIM5, AIFM1, UGT1A3, ACAT2, MB, ALDH1L2, FBXO21, SPARC, GUSB, LRATD1, IMPA2, HSD17B4, PRRT3, TRIM3, SOAT1, PC, MSI1, GNE, CHMP1B, PAK5, SLC22A1, CNNM3, PRSS2, SYT1, ANKRD13A, CLC, PDK2, MAP4, AQP9, RRP1, CA4, CRABP1, GNPNAT1, NLGN3, COL6A5, PDLIM2, VMAC, SNX7, EP400, TRMU, CTDSPL2, KCTD8, GDF15, ALG12, SLC36A1, TCEAL2, COLEC12, ECHS1, ATP11B, PYM1, MAFF, PHKG1, PCDHA7, CABP1, CYP4F12, ANO7, SLC27A5, PNMA3, ARSL, ADGRB1, NHERF1, CYP3A5, LGALS7, C1QTNF5, ELAPOR1, USP16, RFX7, KCTD14, CTSE, PIP5K1B, CARHSP1, ERP27, MATN2, TIPE2, TCF12, MGAT2, SMARCE1, NDUFAF6, YAF2, ING1, SERTAD4, PAIP2, GGT7, EPG5, PLA2G6, CNTROB, RDH12, BET1L, MYL11, MOCS1, EIF4EBP1, FBL, AGA, BTBD17, GLOD5, TAGLN3, CYS1, COBL, BNIP3, KLK6, NFIX, PEA15, ALDH4A1, A1BG, GPAT3, GNPAT, EXOC3L2, NECAB2, HNF1B, WRN, PTN, RPL23, HEXB, TMEM97, NKX3-1, SLC2A5, ZG16, TYROBP, GSTZ1, LRRC42, FXYD2, SLC36A2, UPB1, FASN, APOH, HAO1, SLC5A2, AK6, CKMT1A, GPR158, CLTRN, PPFIA4, PNLIP, KRT72, CRYM, ADO, ALDH2, USP40, HTRA3, CRTC2, EIF2A, SVIP, LUC7L, LZTS1, IDNK, HYI, LPIN2, NPHS2, ADGRA2, RPL35, ZMYM3, ST6GALNAC6, ALG11, ARHGEF18, HAX1, PPP1R3G, SHROOM3, GKN1, RPS6KA5, PLEKHF1, CYP2A6, EPDR1, SELL, LGALS8, TRIM26, SMAD2, ABCC3, HMGA1, AFP, PGPEP1, AKAP12, GRAP2, PARP16, UGT3A1, SEC22B, TTC9B, FUOM, HMGB1, CFHR2, PNPO, CYP27A1, PAFAH2, MYL1, ABAT, TPP1, ARB2A, SLC19A3, PGA3, F7, PLEKHM2, MSRA, PCBD2, VSNL1, IRS2, CHST5, PSAT1, LOXL1, AMN, WASF1, UMOD, SCD, AKAP9, MTHFD2, B3GNT7, SPP2, HPGD, AJM1, LENG9, PTPN13, CD163L1, RAB29, PVALB, SPG7, TCEA3, NDUFAF5, TSPAN1, AHR, UROS, IMP4, ACSM1, SLC22A11, SERINC5, CEND1, SMOC2, ERO1B, ASS1, AZGP1, FHIP2B, REEP6, MIOX, PLCL1, DYNLT4, ARL6IP6, CLSTN1, CRELD2, RNASE6, SERPINB3, CDC42EP4, EPS8L3, SLC35B2, DBI, CA8, CELA3A, CD200, TRARG1, PRMT8, SMPDL3A, ZFYVE19, FAM186B, CYFIP1, SLC23A1, SERPINF1, CYP7A1, BCAS2, SYNGR1, SPRR2D, IGFBP5, ZMYND10, ENSA, SEC14L2, L1TD1, SDS, RPS6, GBA3, CA5A, LDLRAP1, LBR, ZNF629, GABRA1, CACNA2D2, TRMT1L, CGREF1, CDC23, CADM2, FASTKD1, GPC3, AGXT, MUC6, ADAMTSL5, MAP1LC3B2, S100A7, KLHL14, COXFA4L3, TMEM256, SECISBP2L, FLRT3, FLAD1, ITFG1, AMY2A, SAC3D1, TSSC4, CYP4F3, RPL23A, DSG1, KCNMA1, FZD7, ATRN, NEFH, PALM3, DENND2D, CYP4A11, GAS2, TCAF1, DKK3, TSPAN15, CIP2A, CASD1, UQCC3, MLXIPL, GCK, SFXN5, SFT2D3, ADH4, GOLPH3L, ENPP3, ADA2, GHRL, MEN1, TAT, STARD3, PTPRZ1, SLC12A1, STEAP2, UGT2B10, AIG1, CTIF, FDX1, PAQR4, TSLIG2, ADCY8, PDE4B, SLC22A6, APOD, PBLD, ADIPOQ, ALDH8A1, UGT1A6, HOMEZ, CD99, NAP1L5, LETMD1, HECTD4, NTAN1, SLC27A2, CPA1, CEP164, BACC1, EVA1A, USP13, CYP4F11, RPL26, RHPN2, PCSK1, ARID1B, LONP2, CNST, UHRF2, MTPAP, TGM1, GPCPD1, HNRNPCL3, SLC31A1, LRBA, C1RL, KLHL22, SLC43A1, TARS2, CYP4F2, CCK, RYR2, C5orf22, CDHR2, GPM6B, SPON2, SNCB, NEDD1, MAP7, KIF13A, RAC3, FAH, SLC35A3, EIF3B, POF1B, UPK2, RAD18, RYR1, POFUT4, ZDHHC3, SAT2, SDC4, METTL13, TSPAN6, HID1, DNAJC10, CHKB, EPHX2, NOP56, RHOU, TNK1, SLC6A1, GPX2, CASP10, MLPH, OASL, AQP1, NRAP, B4GAT1, KRT15, NGLY1, EXOC7, ATP8B1, DDO, CHD3, ASB9, NDUFAF7, DYNC1I2, HMG20A, LEFTY2, GPBP1, MCCC2, CCDC30, PLIN2, ZC3H15, AFTPH, MECP2, GALNT4, TM9SF2, CEACAM7, TMEM177, ADSS1, CUL3, TUSC2, AGMAT, ALKBH4, VARS1, ENTPD5, TPD52L2, ROGDI, APOBEC3F, CLCA4, PTP4A1, TTC5, GALK1, BLTP2, CYP8B1, SLC13A2, CEP170B, CTHRC1, KIFBP, HSD17B7, FGFBP1, VIL1, CDC42SE2, BOK
